Paper: PMC8341979
Source: Rummagene, which extracts columns of genes from supplementary tables. Genes are given as human symbols even where the study used another organism, and not in the table's order.

Column: elife-67390.nxml--Human_homolog
Caption: total, this analysis detected more than 70 phosphorylation sites on nine different CCAN subunits (**Table 1**)  Analysis of Ctf19CCAN phosphorylation in yeast extracts.Native constitutive centromere-associated network (CCAN) phosphorylation sites detected after purification of TAP-tagged kinetochore subunits from yeast extracts. For details, see Figure 1—source data 1CENP-UCENP-QCENP-OCENP-P-CENP-NCENP-LCENP-ICENP-HCENP-KCENP-TCENP-SCENP-X
Genes (10): CENPH, CENPI, CENPK, CENPL, CENPN, CENPO, CENPP, CENPQ, CENPT, CENPX
